Paper: PMC13638852
Gene lists read by software from the paper's tables and supplementary files (Rummagene). Names were converted to human gene symbols, whatever the organism studied; row order is not kept.

Column: v1.xml-Table_2-Unnamed_0; 11357_2025_2031_MOESM1_ESM.docx-7-Outcome
Genes (10): ACVRL1, AMBP, ASGR1, EFNA4, MMP12, REN, TNFRSF10A, TNFRSF10B, TNFRSF11A, VSIG2

Column: v1.xml-Table_3-Unnamed_0; 11357_2025_2031_MOESM1_ESM.docx-0-Protein; 11357_2025_2031_MOESM1_ESM.docx-5-Unnamed_0; 11357_2025_2031_MOESM1_ESM.docx-6-Unnamed_0
Genes (12): ACVRL1, AMBP, ASGR1, EFNA4, MMP12, PSG1, REN, TNFRSF10A, TNFRSF10B, TNFRSF11A, TNR, VSIG2

Column: 11357_2025_2031_MOESM1_ESM.docx-1-Protein
Genes (14): ACVRL1, ASGR1, EFNA4, FGFR2, LEPR, MMP12, NEFL, NXPH1, PSG1, SNCG, TNFRSF10A, TNFRSF10B, TNFRSF11A, VSIG2

Column: 11357_2025_2031_MOESM1_ESM.docx-2-Protein
Genes (42): ACE2, ACVRL1, AMBP, ANGPT1, ASGR1, BCAN, CA5A, CD300C, CD33, CDH15, CPM, CTSC, CTSL, EDA2R, EFNA4, FGFR2, HAO1, HAVCR1, IKZF2, IL18, IL3RA, LAYN, LEP, MMP12, MMP7, MSR1, NCAN, NPPB, PAEP, PRSS8, REN, RPS6KB1, SCARB2, SFRP1, SIGLEC1, SMPD1, TNFRSF10A, TNFRSF10B, TNFRSF11A, TNFRSF12A, UNC5C, VSIG2

Column: 11357_2025_2031_MOESM1_ESM.docx-3-Protein
Genes (61): ACE2, ACVRL1, AGRP, AMBP, ANGPT1, ASGR1, BCAN, CCL17, CD300C, CD300LF, CD4, CLEC1B, CNTN5, CTSL, DEFB4A, EDA2R, EFNA4, GGT5, HAVCR1, IL18, IL36R, IL4R, KIR2DL3, LAYN, LTBP3, MARCO, MMP12, MMP7, MSR1, NBL1, NCAN, NEFL, NPPB, NTRK2, NTRK3, PGF, PLA2G10, PRSS8, PSG1, REN, SCARB2, SCARF2, SFRP1, SIGLEC1, SLAMF7, SMPD1, SNCG, SPOCK1, SPON2, THBS2, TNFRSF10A, TNFRSF10B, TNFRSF11A, TNFRSF12A, TNFRSF13B, TNR, TUBGCP5, UNC5C, VSIG2, VWC2, WFIKKN1

Column: 11357_2025_2031_MOESM1_ESM.docx-8-Outcome
Genes (11): ACVRL1, AMBP, ASGR1, EFNA4, MMP12, REN, TNFRSF10A, TNFRSF10B, TNFRSF11A, TNR, VSIG2
